Paper: PMC9454133
Source: Rummagene, which extracts columns of genes from supplementary tables. Genes are given as human symbols even where the study used another organism, and not in the table's order.

Column: 40364_2022_414_MOESM1_ESM.docx-5-Genes_enriched_in_validated_targets_of_C-MYC_transcription_activation_pathway
Caption: Clinical data were obtained from **1**  Additional file 1
Genes (13): HSP90AA1, NUCLEOLIN, E2F3, PDCD10, MTDH, HSPD1, TAF9, HSPA4, EIF4E, PEG10, NPM1, PMAIP1, COMMD3-BMI1
